Gene lists read by software from the paper's tables and supplementary files (Rummagene). Names were converted to human gene symbols, whatever the organism studied; row order is not kept.

Genes (65): YWHAE TNFSF10 E2F1 LY96 CHMP2A CASP4 CASP8 IGF1 PPP3R1 BAX CASP2 CASP1 FADD GSDME CHMP4B CASP3 TFDP1 CD14 ELANE APPL1 APAF1 IL1A CHMP3 TICAM1 CHMP7 DFFB FAS BMF YWHAG IRF2 BOK CASP6 DFFA TLR3 CHMP2B CASP5 RIPK1 CHMP4A TP73 UNC5B AKT3 CRADD BAK1 IRF1 HMGB1 UACA AIFM1 CASP7 GSDMD GZMB BNIP3L TNFRSF1A CHMP4C IL18 CYCS FASLG IL1B TNF HMGB2 TRAF2 CHUK CASP10 MLKL CHMP6 RIPK3
Column: sj-xlsx-1-jmh-10.1177_15579883251404985.xlsx-PANoptosis_gene_list-Gene

Genes (17): HLA-DRA CD3E NKG7 CIITA CXCL13 CD2 TAGAP LAG3 HLA-E IDO1 IL2RG GZMB CXCL10 CCL5 STAT1 GZMK CXCR6
Column: sj-xlsx-2-jmh-10.1177_15579883251404985.xlsx-TISgene-CD3D

Paper: PMC12745600
